Gene lists read by software from the paper's tables and supplementary files (Rummagene). Names were converted to human gene symbols, whatever the organism studied; row order is not kept.

Genes (5): APC GABRE GSTP1 PITX2 SHCBP1L
Column: 13148_2019_746_MOESM2_ESM.doc-0-Gene
Caption: As shown in Additional file **2**  Additional file 2: Table S1. Spearman correlation coefficients of gene-specific methylation levels between the two biopsies in cases and controls. Table S2. Predicted values of gene-specific median methylation levels at the first biopsy at selected ages, using quantile regression with age modelled by restricted cubic splines. Table S3. Predicted values of the median differences in gene-specific methylation levels between the two biopsies, at selected time intervals, using quantile regression with time modelled by restricted cubic splines. Table S4. Gene IDs, primer sequences, pyrosequencing assays and PCR annealing temperatures and number of CpG analysed per gene

Paper: PMC6820908
